Paper: PMC12721125 (part 27 of 164)
Source: Rummagene, which extracts columns of genes from supplementary tables. Genes are given as human symbols even where the study used another organism, and not in the table's order.

Column: peerj-13-20467-s006.xlsx-c5_go_v2023_2_Hs_symbols-Unnamed_72
Genes (1834): MED12, USF1, CLC, DAGLB, ATP2B2, PHLPP1, SRC, EME1, MAPKBP1, GABRB2, GNA11, SNRPB2, CCT6A, GRIPAP1, CHSY1, PRDX3, SNRPB, PLSCR1, UPB1, FSCN1, FAM9B, PIK3R1, XCL2, CSNK2B, ZBTB14, RHBDD2, CFAP77, MDK, PRKG2, MTOR, PCBD2, C2CD3, SLC44A1, FEV, NDST2, TLX3, DSN1, HEXA, DENND1A, KCNT2, CACNB1, EIF5B, LRAT, OPRL1, KDM7A, DVL2, BAZ1B, EIF4G2, UBR4, DBNL, P2RY6, RXFP2, MDC1, KRT73, SEL1L2, CDK6, GGA1, SREBF1, CDYL2, NRCAM, CEBPB, DGKD, CFAP43, KPTN, YAP1, MCM7, DPYSL3, HES5, SOCS3, OSBPL8, NUP155, MAVS, GLTP, KCNJ3, ERG28, FHOD3, GSTM1, COL13A1, EFNB1, USP17L7, PER1, CSNK1A1, BCL3, KLRK1, NOTCH2, KAT14, GIGYF2, DOCK5, AQP2, CHST15, AGTRAP, KEAP1, ULBP3, ZBED4, IDH3B, OAS2, MEIKIN, ITGA7, CLN8, MAP2K4, BCR, BIRC3, TXK, CRX, NR1H4, PKLR, GPLD1, RABGEF1, CYB5R2, SCN8A, HBEGF, FRZB, IFI16, ATOH7, CHMP3, COPA, BRDT, NR2E1, ATP6V0E1, FICD, HS3ST2, PSEN1, FOXC1, CBLL1, DOLPP1, ARHGEF9, CCL19, DLX1, RC3H2, HOXC10, CLEC12B, ALDH1A3, PRICKLE1, CDC42BPB, EPHA2, HSPA6, NCBP1, OR51E2, TRNAU1AP, BMP10, STRN, CDK5R1, ATP1B1, CTBP1, GOLGA6B, IL6ST, SETX, MED1, SOX9, FGF2, ITGB2, PIAS3, VAX1, NPPA, AKIRIN2, GNAT1, ZNF830, HARS1, UCK2, GPAT3, IL10, MRPS27, SFTPC, CDKN3, MTMR7, TASOR, KCND2, PPFIA2, CXCL8, EBF2, BORA, MIF, LCE3B, FITM2, CTPS2, TGFB2, VAMP3, TICAM1, MTSS1, SLC9A1, TMCC1, SCAP, KCNK3, KLRB1, FA2H, STBD1, ELOB, GCLC, DEFB125, CAMK2A, F3, CHD7, KRT17, SUCO, ACSL6, CETN2, FCGR2B, TTC39B, SLC6A11, ASTL, BCAR1, CHRND, DDIT3, RAB38, GPR4, FAXDC2, NCBP2, EXOC2, CAPZA3, NAGS, DRD2, EPAS1, HSD11B2, CD177, CARMIL2, PLCL1, IQCE, PGAP4, NAPA, FBLN1, BIN1, UGT1A1, TMSB4X, SLC1A6, PAX8, SWAP70, PNMT, FBF1, FZD7, CELA1, ASB2, CSRP3, PRDM5, XRCC5, IL1RN, VPS13D, LACC1, CBY1, CTSS, MYOZ1, INPP4B, MAPK14, POLE3, AKR1C1, PDCD1, APOD, BRK1, NFRKB, PNKD, FIGNL1, WNT3A, HOXA10, ATP5MK, FSHR, BRD2, MED6, SLC5A6, CBLB, CAMK4, STK24, IRAK2, EMP2, NDUFB11, DPEP1, ZMPSTE24, PPP3CC, CCL23, PIK3R6, TNF, SALL1, CD74, APC, CDKN1A, MSX2, SELE, SYT1, MAOB, FZD1, FRK, AP1S1, IL6, PNPLA3, MAN2C1, LCTL, CNIH2, STARD3NL, LAMTOR1, IL12B, ZFPM1, MAPK8IP1, SOCS2, PYGM, MPHOSPH8, CD274, STX12, WDR45B, METTL1, PRKAA2, RTEL1, CLIP3, EXOSC7, NTS, NFIC, BUD23, SCP2, TRAM1, HDAC1, STN1, GDF2, FADS2, MAP6D1, RUNX1, SERPINE2, SETMAR, BBS2, BMP4, ZFPM2, HYOU1, GJA1, G6PD, CFAP61, NSMCE3, IFNA8, CD55, PNPLA1, ZBTB7A, DEPDC5, ARL5A, NR4A3, LCOR, SHH, FHL2, FKBP1A, LARP7, SIRT2, KLHL3, VAPB, CHST11, MED20, TSHZ3, ITGB1, CAAP1, ATG5, SMAD4, MMP12, CEACAM1, HSD3B2, CDK2, PDK4, NOD2, LGALS1, RIGI, DCHS1, DNHD1, STXBP1, APOA4, ELF4, POSTN, CDCA8, DRG1, FUT9, CYP26B1, GOLGA8Q, STMP1, PIERCE2, CALM2, EFR3B, CDK2AP2, NGF, SEMA3A, CD320, PSME4, NPY5R, GNS, EIPR1, YBX3, SRF, AQP1, NPAP1, KMT2A, TNFRSF17, LAMP5, EFEMP2, FAF1, FBH1, UBE4A, PGRMC2, RBM24, CA2, NLGN2, TNFSF4, RNF135, HHLA2, COL15A1, KCNQ1, BAD, MAS1, FOXF2, AQP11, RARG, CHD4, FTSJ3, DDX49, ERCC2, ERBB2, IL13, GREM1, PPL, CD40, XCL1, GNB1, HAVCR2, ARNT2, CHMP6, EDN1, PXDN, RAB29, ARHGEF10, AP4E1, BCL11A, CCL7, SRP54, ARHGAP12, FNBP1L, IL22RA2, TBX5, APRT, ZNF219, SCT, LEP, OR5L1, CARD9, SEC24B, F2RL2, SRPX2, FSTL3, APC2, ARL6IP1, DNAJC27, SESN2, ICAM1, GABRR2, POT1, RDH10, CTSD, TAFA1, FANCM, ARID2, ZP4, MBTPS1, TRIM54, CELSR2, PPP4R3B, EMD, AKR1B10, MAPK3, CACNA1F, RAC2, CFLAR, LAMTOR5, SUB1, B3GALT4, DPM3, PKDCC, CHMP2B, CD81, FAAH, RYR3, WNT5A, SYT10, KDM5B, DBF4, CLSTN2, FERMT1, CTIF, SULT1A3, FZD2, LATS1, MYL6B, RPL5, H4C3, HIF1A, PNPO, LIMD2, GTPBP4, CIB1, IL23A, SANBR, CARMIL1, HYAL1, ATF4, KLK14, BSG, PDHA1, CDC14B, ITGB3, CD200R1L, DCLRE1A, DDB2, SMO, BCL10, LATS2, CYC1, MET, IFT88, EDNRB, MRPL47, KCNA1, ATMIN, BRSK2, SLC39A10, MICAL1, NDUFC2-KCTD14, SLAIN1, PPP1R3D, TAF9, CDC14C, DYSF, NAAA, RAB11FIP1, VPS4B, HSPA2, KRT18, TLE5, PAX6, CYP4Z1, HLA-DRA, CGAS, SORT1, N4BP2L2, RAB27A, CNR1, TAF7, LEF1, ZNHIT1, POFUT1, GAS6, IRS1, IFNL1, BTK, EMILIN2, WNT10B, TP53BP1, KCNJ6, COX7C, IRF1, SLC1A2, GLRA2, ARHGAP33, GGT7, FGF8, ALOX15, HGF, MEFV, NDUFB2, HCFC2, ARHGAP18, JAG1, STXBP3, TNFSF14, WRAP53, SLC26A6, ADH5, NEK7, ARNT, TMEM109, CTSL, EBAG9, TGFB1, ZC3H12C, FOXC2, WDFY1, CSAD, NODAL, TENT5C, SEMA5A, FCGR3A, DEFA3, CALM1, HLA-A, RTF1, NF1, KRAS, PPP2R2D, TWIST1, SLC1A3, EIF4E1B, MEGF10, SYDE1, CXCL6, MCAM, PRKCD, VEGFA, MTHFD1, ITGA3, PDPK1, ANKLE2, SLC18A3, MROH2B, GIT1, DCP2, IQGAP1, HLX, LRRC55, ATG13, ESCO1, LMNA, AXL, HAUS5, MEAF6, ROBO2, ACSF3, B2M, INCENP, FOXP3, NLGN4X, GSN, TGS1, LAPTM5, HDAC4, FRA10AC1, TMEM98, IP6K3, NUB1, SLMAP, CASP8, USP17L19, CERS2, DEDD, NCK1, SUMO1, RPL15, RBM23, DHRS3, FUZ, INSL3, ERCC4, GPR148, CSF1, SLC25A4, DHX57, DNAI7, UBASH3B, ST6GALNAC1, CTAGE4, CD80, ANXA3, DLC1, MCCC2, VCL, MRPL55, AFG1L, FGFR2, RPS6, IGF2BP3, USP16, SLC47A1, MSL2, SPO11, ERC1, FER, LRRC8C, HSPA1B, CMPK2, CLTCL1, SNCG, RNF8, NAGLU, HSF1, NAGPA, CHRNB4, NRG4, MIOS, ARFGAP1, STX2, STAT3, ARPC5, RFX4, RRAGA, PRKCA, NUDT16, COPZ2, CAV3, IL18, EPHA4, CLASP1, AMER1, NQO2, P2RX1, GP9, ITM2C, MAD2L1BP, TMEM231, GSK3B, RAB21, RAD51B, TIPARP, PTN, HIP1, CREBZF, BYSL, HNRNPU, MUSTN1, INPP5D, MAP3K10, KCNIP2, HPX, VMA12, ACP3, FAM20C, MCM5, CACNG7, HOXA3, EIF2AK3, PHF1, PSMD10, NECAB3, RHOA, IDH3G, CSDE1, HDAC8, RAF1, TIFAB, ACSM2A, ALKBH8, TDRD3, ING2, OPHN1, NCKAP1L, GADD45A, PLN, MAP3K13, ANGPTL3, RPH3A, GHITM, ATP6V0D2, MT-ND1, MPC1L, BTBD18, NOTCH1, ANPEP, PARK7, SLC6A18, GIP, UGDH, S1PR1, PPP1R2B, IST1, SMARCA2, TRAPPC6B, GRIN2A, RBM7, SHC4, H4C5, RIMS2, LDB1, BDNF, PIGM, RHBDF2, RELA, NRG1, PLEKHG6, NUAK1, FUT7, HOMER1, BMP6, GZMA, IFT81, RAB24, IL7, PRRX1, PTK2B, MMP14, CHGA, MEIOC, RBMY1D, PLK1, PTGS2, TSC22D2, ALOXE3, CACNA1G, PRMT8, ARHGEF15, CCR4, ATG14, DMD, F2RL1, RASGRP4, ZNF385A, CDO1, MAP1S, TRAK1, CELF6, EYA1, PLA2G10, ARV1, ANGPTL4, CHRNA1, DPF3, P3H2, NONO, DCTN2, PNP, SDHA, MED8, BANF1, SF1, EDA, GPR161, LDLR, CHEK2, REEP1, LRRK2, LMO4, CCNB2, TENT5A, RPS8, NCOA1, SIRPA, MFSD8, PTPN6, DHCR24, LIMA1, STAU2, JAK3, MAP2K1, PARP8, MYOCD, STX3, CDK1, DSC2, JAML, TANK, IFT172, SRPK2, MCU, EXOC4, DAD1, CTSG, AJUBA, SLC24A4, FOXF1, GJA5, BRCA1, RESF1, TRIM37, CD36, TK2, KLC3, DNAJA1, ATP6V1G3, POTEI, CLASP2, CLOCK, HAUS2, CARMIL3, MRPS22, ARID4A, AQP4, IL20, DAB2IP, TLR9, CXADR, WSCD2, NR3C2, PSMC2, TRMT10A, JUP, PARP14, TLR2, RAB14, GRIN1, ATRIP, BARHL2, HMG20B, ARHGEF12, CCND2, CR1, PARP3, DTNBP1, IL2, FLNA, KCNG4, EHD3, H3C6, CPAP, B3GNT2, CD40LG, NOG, GNB5, BLM, DSTN, GNAZ, BRD7, RAC1, NCOA3, MATR3, DCPH1, SNX7, GABRG1, HES1, CKAP5, KRTAP29-1, CARD10, GRIN3A, BCL6, URB1, DBH, ARHGAP27, CYP27B1, CLTB, MAP2K6, FGA, EDEM2, ZMYND10, SCN1B, CYP4F8, CITED2, TNNC1, SNX33, REG3A, HEXIM1, RAN, CPNE1, TAF6L, AP2A1, CYP7A1, CDKN1B, APOL2, NFE2L2, TBX18, PPARG, OR12D1, IRS2, PCID2, NRXN1, HMOX2, DAG1, CXCL12, GABRG2, CLDN19, FNIP1, HDAC6, TRIOBP, P2RX7, MIXL1, AUP1, LYSET, DOCK1, PTPRS, NR2F2, PSMC4, NFKB1, RMDN2, TAP1, OGT, LPCAT4, KRT84, SLC35A5, C10orf90, PPP3CB, KCNJ15, GTF2A2, MDFI, POLR2I, FAIM, ALDOB, EIF4A1, TTC36, TBC1D10C, LCK, BOLA2, STK36, AURKB, PSMD4, ANK2, TCF3, MARCHF1, NAA30, AICDA, ASCC1, CLDN4, ZDHHC2, SLC25A27, IGF2, PPP1R3E, BTN2A1, MAP3K20, SLC38A7, ZBTB16, PROX1, EIF4ENIF1, SYT2, RAPGEF2, NCOR1, ZAR1, CASP6, GCDH, ALAD, CDH16, CHI3L2, ILF2, CAP2, DPY19L4, SRD5A1, DHX15, PKP2, CIMIP1, PIGT, KRT6C, MCM3, PDK1, BLOC1S5, CLDN22, OCRL, BAP1, LMTK2, IMMP2L, PLEKHH2, MT-ND4L, NETO1, ATP23, BTN3A1, DSP, CYP4F2, SULF1, CDC42, SCYL1, SETD1A, CIRBP, CDC40, DIRAS2, APAF1, PSME3, CCR7, ATPSCKMT, KIFAP3, CYLD, LRSAM1, BAG3, ARL4C, DOCK10, CNTN2, CCKAR, LHFPL5, ENPP4, MTPN, CATSPERD, APOB, LIPA, NUDT7, LAMA5, AP4B1, NDUFS4, KIAA0319, HEYL, RTKN, ARMCX3, PTPRD, NUP214, CCT8L2, BCAT2, BID, CAMK1G, DTX3L, BASP1, GBA1, POMC, CLPB, GSK3A, BTG3, HMCES, GPC1, GDA, ATP4B, DDR2, ARL14EP, NR4A1, RBM4, XIAP, ATP6V0E2, BAIAP2, PRKCH, ELMOD2, SLC1A1, EMILIN1, ATG7, HSPB1, DUSP8, CDT1, GGH, HAUS1, KIT, ADRB1, CAPN3, ATF1, SLC27A2, DAPL1, POLDIP2, PHB2, TGFBR3, CES1, SMARCE1, CHMP5, PHLDA2, HSBP1, APBA1, ZAP70, HSBP1L1, ASAP3, ENOX1, CHRNB2, NGDN, ACOXL, GSC, GRM5, BDH1, ZNF365, H2BC8, ATAT1, APOL4, WDR75, PDE9A, FGF4, MRNIP, OR14I1, CACYBP, ITGA2, SNX6, CHRM3, DAB2, ARHGEF2, FOXA2, VAMP4, FRMPD2, SYP, TOM1, SYCP1, LRCH1, EIF4G1, IFNG, EXT1, STON1, MC1R, SIK3, SLC4A10, CDC7, SEMA3B, SLC30A4, SLC39A11, DISC1, EXOSC6, APBA3, SLC39A9, ASB11, PIP4K2B, SERPINF1, PLB1, NKX3-2, PPEF2, CMKLR1, CLU, CDH1, EDNRA, PDCD10, FUCA2, NUPR1, AP1S3, PIWIL2, CLK2, CRTC1, APBB1, S100A1, ZBED6, HFE, STX8, TRAP1, ARG1, ARF6, COL23A1, PPP1R13L, LTC4S, TLNRD1, CDC42EP5, IGF1R, RNASE7, SUDS3, HUS1, APOBEC2, RFC5, WFDC9, LRGUK, ATP2A1, SEMA5B, CSTF2T, CD4, ANXA5, RAB11A, NUTF2, TMOD1, SIMC1, DOC2A, ERLIN2, KLC1, DAB1, ATG2A, APOLD1, DNAH10, HYAL3, TSG101, PRKAR1A, AVPR1B, CYP3A7, KCMF1, CHMP4A, GAL, ITGAM, P2RY4, ATP6V1H, PTRH2, NFATC1, CFAP58, RPS21, RPS12, PDCD6IP, CLTA, RFWD3, CEBPG, PFKM, KCNB1, GRIA1, IL21, FBXW11, CAMK1D, SUGT1, AOAH, TMIGD1, GPER1, FBXO11, CX3CR1, DYNC1LI1, ROGDI, KCND3, MSX1, CEP170, CYP1B1, EPX, EIF4G3, HOXD12, PGLYRP1, NEU4, BRMS1, ATP5ME, CLDN5, PEX2, EXPH5, PBRM1, MICB, HIPK2, PTPRJ, EVI2B, CAV2, SYT12, CXCL2, ATP6AP2, EGFR, PSAP, TWSG1, IMMP1L, CD247, MYB, UVRAG, SLC35B3, NLRP10, AMOTL2, HMGB1, BTBD8, PLEC, KLB, DMTN, CHCHD2, GC, DDX17, OR10J4, STRADB, IFT74, HMGCL, KCNH1, EML5, TRIP11, EIF3H, IFNA17, GDNF, DEFB114, WHRN, ZNF598, POU3F3, PNPLA2, ATP8B2, CALM3, GPX1, NR0B1, PLEKHA1, LRP8, STK3, BATF3, COA3, OTOP1, KCNA4, DONSON, LRRC8A, NOX3, CCT3, CFTR, FLRT3, GAB2, ATP4A, KAT2A, ANAPC13, CLEC7A, INS, LARGE1, BNIP3, FCN3, BARD1, ANAPC11, HNMT, KRT83, MEF2B, KCNA5, LCMT1, TBX2, ATP2B1, GCSAML, PAK3, PARP1, CD14, SLC30A5, CDH23, CSGALNACT2, GPAM, CDK12, C9, PTK7, PPM1A, STAC2, PRKDC, GAB3, CACNA1H, DOCK6, CDH7, PLA2G2A, OPN1LW, ERCC1, HSPB2, CCNB3, TBC1D12, MRPS26, SLC7A11, TERF2IP, HTR3B, GH1, PRDX4, CHRDL1, UQCRC1, BUB1B, INHBB, CYP11B2, DLST, CCNA1, DIS3L2, PLK2, CHERP, OXT, NEU1, GPKOW, OLIG2, DNAJC5, SPRR1A, PQBP1, CPS1, CCN3, FCN2, HSD17B2, LAX1, CHD1L, TDG, EIF2AK2, IFNA2, TUB, NF2, APOE, RPTOR, APOC1, HOXB3, RANGRF, ANO1, CAST, TBXAS1, ATP1B2, SMG6, FYB2, HMGCR, TRIB1, POU5F1, COBL, PLAU, SORL1, FANCC, SLC38A2, CNOT8, HLA-DQB1, AMTN, LYG1, GRIK5, ATP13A3, FFAR2, CHFR, KY, SMC6, TBC1D15, NFATC4, HDAC2, SHE, PALLD, AWAT2, RPS5, STK4, LSM5, C1R, LAMA1, BCL2, SERINC3, INSIG1, CDH10, TAFA4, PARVG, BLK, BMP15, IFNGR1, GGA3, SP1, MORC2, INPP5K, RBM46, TRPV4, FGF10, MOGAT1, CCNA2, PRKN, HNF1B, CH25H, RIMKLA, SERPINB4, FOXN3, MERTK, OSR1, CHRM4, RFFL, TOP3A, KLF2, CCR2, RWDD3, MYC, PPP1R3A, MALT1, EZR, OMA1, ATP7A, BCAP31, CCDC39, PHF10, TAC1, MAP2K7, TDRD9, TUBGCP6, CXCL9, ATXN7, DROSHA, MDM4, HPGD, ESR1, CDYL, ALOX12B, TMEM33, TPM1, PPP1CC, CTNNA1, LRRC8E, SNRPD1, PCGF3, RPL8, NDUFA5, RXRA, CELA2A, AFMID, SLC17A6, AGPAT2, FOSB, ZBTB7B, CHMP4C, PTGES2, MT3, CSF1R, BCOR, NPNT, GORASP1, MAP2K5, ARHGDIG, ANK1, SLC18B1, CXCL11, PLIN3, SPRED1, ARF1, SEMA4C, SDC1, RAP1A, KMT5C, CALCR, KAT2B, CD34, NDUFS5, TRAPPC2, RTP2, BRCA2, ATP6V0A2, PTPN11, CERS1, ROR2, POP5, GRIN2B, CRYAA, APLP2, CTR9, CIDEB, TOMM70, LAMP2, NCKAP1, MYOF, ATP1A2, ZC3HAV1, GDPD1, MGST2, HNRNPA1, PTGER2, PNPLA4, SERPINI1, VDAC1, UBB, EPHA3, BMPR2, PTPN7, ZBP1, SLC34A1, WNT9B, PDPN, EFNA5, ARL6, CPEB2, ARX, ASCC3, TM9SF2, PIGK, ATP13A2, CTSE, ARRB2, FAH, GPC3, CRTC3, MUTYH, WHAMM, APOA1, BRD8, ENC1, FHOD1, CYP17A1, KIRREL3, ZNF512B, UMOD, RPL19, SMARCA5, GRK2, DAPK3, NFKBIA, COLEC11, PLA2G4F, RASGRP1, TAF3, SYK, CCL5, SRSF12, CACTIN, ANG, PRIM1, PI4KB, BMI1, RPL26, TRPV1, CNGA4, CX3CL1, ATP5F1B, RGS14, MRPL46, DNAJC10, PDLIM2, IL36RN, USH2A, WDR43, CCDC13, CHADL, BHLHE41, ZIC3, DDT, VPS39, XKR5, SLC24A3, CLCF1, ERH, TACR3, MINDY2, NHLRC1, GALNT9, NAE1, SLC2A3, CYP26C1, COQ2, LAG3, CYP4F22, GRK7, DZIP1, EIF4E, CBLN4, PEX7, SLC23A2, HSP90AA1, METAP2, OXTR, CSNK1D, SNRNP27, BRF1, BATF2, CACNA2D3, PFN1, CORO1C, H3-4, MEF2C, RAPH1, RAB11FIP2, PPARD, CNPPD1, NDUFA13, DUSP10, SEC61A1, LTF, ING3, CCL3L1, NDUFB3, ARPC5L, FBXW7, DTX1, IL13RA2, DHH, PEDS1, CD38, PPT2, NEUROD1, CDK5RAP2, JAK1, CLSTN3, SUFU, WWTR1, PPP3CA, FDX1, NLRP7, INSR, CLEC4D, TGFBR2, ENPP7, GATB, FAM220A, ITK, SHCBP1, EPHB2, SYTL2, TAF10, CACNB4, TCF21, TRAF3, H3C2, FGF13, CLCN3, NDUFS1, TRMT10C, FBXO9, SLC10A1, CXCL17, TIRAP, FGF1, CEP152, CAMSAP2, CDKN2D, KANSL2, GARIN1B, GATA1, CPA2, KCNMB1, SELENOK, TOB1, WNT7A, SNAP23, IL1B, MT-CO3, RET, MAP2, RTN4RL2, OR10G7, MYH8, MINPP1, EXOSC10, HKDC1, GABRG3, SCIN, ELP1, PUS7, LAMTOR2, G6PC3, BRPF1, MAL, ICAM3, FMO1, FOLR1, INSM1, SYNJ1, TBC1D10B, CENPX, CCL3L3, SPINK1, CAV1, HAUS8, SRCAP, PIBF1, GFM1, LDLRAP1, CASP3, MKRN1, C1QA, ARL2, APOH, SOX17, SAR1A, JMJD4, SLC25A18, CNP, MAD2L2, SLAMF1, GATA3, PRKG1, RHNO1, PRKD1, KCNIP1, HSPG2, AGO4, UCP2, CENPQ, MYRF, CNRIP1, IRAK3, MC4R, HK2, RAB1A, CHRNA7, CMA1, PRKAG3, APPL2, KCNMB2, MTURN, POU4F1, ATP6V1F, RNF217, SLC30A8, ANXA2, QPRT, DLG3, PIK3CA, FOXJ1, HLA-DRB1, RPAP2, TRIP4, SCN5A, RIPK3, AMOT, PEX5, IL34, SLC6A9, ZCWPW1, EBI3, EMCN, ARHGAP45, GOLT1A, OXA1L, NTSR1, GDF5, CRIPT, EHD2, BCL11B, BOLL, APOC3, RUVBL2, IGFBP4, TRIM46, SNCA, NLGN1, SYT4, CPTP, WDR59, DCAF13, KCNJ11, SOD1, RBPJ, SDK1, KDR, MSH6, CLDN1, CD99L2, MAP1LC3B, FDXACB1, IL33R, USP15, HTR3E, FABP2, TYROBP, PIK3CD, AURKC

Column: peerj-13-20467-s006.xlsx-c5_go_v2023_2_Hs_symbols-Unnamed_73
Genes (1844): MEN1, CNOT4, CR2, KCNA5, TMEM100, DOCK7, TGIF2, PCGF5, CTDP1, MOSPD2, NAPG, PMP2, EHD4, PLK1, FYN, TBX3, RBMS1, STAT5B, AHCYL1, DNAH11, BDKRB1, OXTR, STX16, GSTM2, NDFIP1, TAF4, EIF4G3, FXN, PTK7, PABIR1, PYDC1, PPP3R1, NBN, APOD, TBX20, ELN, NDUFB3, TRAPPC2B, NAPA, GALR1, MED9, BARD1, C1RL, NPY2R, CLIC4, ATP2B4, RHOC, MAP2K1, SMARCA4, HSPA6, ELP2, ATF2, ROCK1, CCDC22, EDN2, CAMP, CLEC2A, ANK2, MC5R, NAAA, TLR4, PODXL, CHUK, CIROP, PIKFYVE, BTAF1, POU4F3, LYST, IL6, CEP164, SLC18A3, CLTC, TIRAP, CAV2, RACK1, CDC42BPG, IFNB1, HEATR1, MT-ND2, RGMA, BCS1L, DGKK, BPTF, SLC35B1, ESCO2, LHX1, ATP5F1A, AP3B1, BCL2, MVB12A, ZNF385A, CNIH3, CIP2A, CD40, EXT1, ENY2, IGF2, TRIOBP, CYB5R4, KDM8, PSMD5, ZACN, RBM24, RTEL1, MINDY1, GTF2B, USP17L8, LAMTOR1, FZD5, FOXG1, BBS4, CD3E, CLASP2, RAB11FIP3, L1CAM, GNAS, PDCD1LG2, VPS41, NCBP2, HCK, APP, EPHA3, SEC24A, KITLG, WNT1, SUDS3, GFM2, TUBA1A, CX3CR1, ACSM2B, STXBP1, DBF4B, DCAF15, THAP7, SNAP25, CALM3, DHX16, SETX, CALM2, ASCC2, CDC16, MTA1, MIB1, TPRG1L, CYP19A1, RSPO1, PCID2, PRKAR1A, PIGA, LAMA2, HIPK3, GRIA2, RPS3, TRPV4, ISL1, F2, PRTFDC1, DISC1, TRIM55, PLCL2, SREBF1, IK, ATP1B3, TBC1D16, ARRB1, CASP9, ADH6, SRSF4, RAB26, EMILIN2, NDUFS2, ZPBP, EPHB3, CIB1, PFN2, CD28, ARHGEF10L, CEP192, YAP1, NAT1, FBXO17, SNAI2, DACT1, ATP1B2, CASP6, LRRK2, ZBED2, G6PC1, DOCK10, DPYSL5, CIC, FERMT1, FOXO4, ENPEP, CBLL2, CCND1, KIF16B, ARPIN, EXT2, PSMF1, SHISA2, SEMA3B, PRKCA, S100A1, PRMT9, LARGE1, NOTCH2, RNFT1, EDEM3, LTAP1, FRMPD2, CCL3L3, ICAM4, CENPE, TCF15, BMP2, FOXO1, LRRC7, PIBF1, CAMSAP3, LCE3C, NDE1, MYLK2, MTHFD1L, TF, DTL, CHRNA4, RFX8, ATXN10, NOD2, DCHS2, PTPN9, GOPC, TAP2, BID, ERCC4, NCK2, TERT, GABRG3, DDIT3, NUCKS1, LBP, PRKG1, RIPK2, ATP6V0E1, CLDN5, CATSPERE, MCIDAS, GPNMB, GATA2, GOLGA7, CXCL3, CAPZB, IL36R, KATNB1, AURKC, STX1B, CACNG2, CDH3, FGFR1, HRG, POU4F2, BHMT, ELAVL1, NOG, MUC7, LXN, EYA1, OPN1LW, LAMA5, ANXA3, SUN1, CLCN4, ASAP1, CYP4F3, ATG7, TRMT11, ITGA4, CDT1, CYP46A1, HSPA9, STK33, CCR7, PHLDB1, P2RX2, PHLPP2, SLC25A21, CHMP4A, TBXA2R, CDK9, CFAP95, ECT2, ESR1, EBNA1BP2, RAF1, H1-5, ARNT2, CLK3, PSEN1, BCO1, PPP1R3C, MGST3, ZNRF1, LZTS1, CD160, FBH1, NOTCH1, B3GAT1, EPS8, DYNC1I1, CYP26B1, INSL4, SRP54, USP17L2, PCYOX1, PTPRS, CLOCK, RGP1, SNAI1, RAB1B, APOE, CETN3, LRP2, SLC35G1, PSMC3, AQP6, VPS13B, HPSE, KIFBP, DHCR7, CTSG, HSP90AB1, ENTPD4, SMCHD1, UGT1A10, SFTPD, ILF3, GRIN1, HMX2, HLA-DQB2, NIBAN2, CKAP2, PRDM16, FSHB, PPEF2, MRPS23, SUCO, FCN1, TADA2A, SOX15, MTRR, LEP, ASCL1, GPLD1, H4C4, TMEM127, SMAD6, ITCH, FZD4, ARMCX6, FERMT2, MIS12, ITPK1, EFNA5, MEGF8, GALNTL6, CDC34, ATG16L1, CTSH, GRB2, PJA2, BSPRY, CORT, ASIC2, ARL5B, P2RY1, CD81, CD27, SCARB1, NPFFR2, CRKL, SHROOM2, HP, JCHAIN, ATP6V1H, DCANP1, UBE4B, EIF4G2, CAMK2A, NPM1, SLC23A3, CHIA, ZBTB14, DENND1B, ARFGAP2, APOL5, PIK3CB, SH2B1, GRIN2B, KLK5, DDX1, GPR15, ATP7B, DNAJB13, JUNB, RAC2, BKGD, LIF, GOLGA8R, DND1, CLIP1, FA2H, BAP1, MARCHF8, HAUS3, BTG2, RIF1, CDH23, TRIP11, SMG7, YEATS4, RPL9, FCGR3A, STAT3, ECM1, FOXP1, IGFBP2, MAPT, STAC3, MAL2, RSPO2, ARHGAP28, SHOX2, BNIP3L, CHRFAM7A, LYG2, FER, ITGA3, TRPM7, SSH1, CXCL8, UBAC2, RBX1, PHOX2B, SESN2, RPL17, USP16, OR10G8, PRKCG, CARMIL2, GATA1, GNA12, ITPR1, UBE2D3, DNMT3A, ZDHHC5, REC8, SOS1, DEAF1, SCN1B, ATP2B3, RPS9, CTCF, CD38, INPP5D, OR14J1, TYW2, TBC1D13, GFRA3, APAF1, CLDN23, B4GALT5, CADM1, PICALM, IKBKE, IL23A, SERPINE2, HNRNPA2B1, LGI1, FGFR3, IRAK3, FAM89B, GCA, BTBD1, TRDN, HELZ2, NDUFB2, PELO, CCR8, TFAP4, KCNE1, MED7, CCL3, KCNK4, CCND3, HLA-A, GPR21, NUP205, APOBR, ATXN3, MOGAT2, CNTF, NUP35, PREX1, RACGAP1, UST, DCAF12, HTR1B, CTAGE6, POU4F1, PDE1B, SEMA3C, IFT52, RIMS3, CPSF3, PUSL1, KRTAP3-1, NUP62, SLC24A4, LGALS3, FGB, RAD51D, RAB27B, XIRP2, TET1, TNFRSF1B, STOM, PRMT3, FKBP8, NOTUM, AP2A1, RGCC, CSTB, FMO3, NRP2, INSRR, SPINK1, PRAG1, MDM2, GYS2, PIGL, GATA3, ARG2, HS3ST3A1, DRC3, BMPR2, WIPI1, CSNK2A2, GNAT2, BTBD3, CBLN1, FDXR, EFHC1, LARS1, GRM6, ELANE, MCM6, HIPK2, STAU1, LARP7, NFIB, PRG3, GIT2, IGF1R, MYH6, ZP3, ZHX2, GDPD3, BANK1, CECR2, TBK1, POP7, ZCCHC3, FMO1, DYNC1H1, CCDC186, EDNRB, NDUFB4, MAGED2, DCDC2, IDE, PIGN, CXCL13, CNR1, FBXW8, CALR, TDRKH, DAB2IP, RPL21, MAP3K10, TXNRD1, CD177, ASPN, KRT74, EIF4E2, ATP13A4, IQGAP2, MAD2L2, HTT, TAF7, PHF2, KCNIP2, CHMP7, CDH11, CHRM5, IL2RA, CREB3L3, DRD2, H3C3, ATP6AP2, FES, TAF8, TSC22D3, SELENOS, BTN2A2, CCL8, CEP120, LAMB1, ATP6V1A, AMH, METTL14, INAVA, GATA6, MT-CO2, SYTL4, NDRG4, PAXIP1, VCP, PPP2R3A, TIMP3, ATP5MC1, CDK1, ANGPT1, SOD2, PLEK, ATP4B, NCF2, FZD2, DLL4, TRIM33, ANO10, NUPR1, USP50, COX8A, HTR7, NLRP3, SLC6A2, SLC4A2, KCNA10, ACP6, ASB2, CALCRL, PI4K2A, CDK2AP2, FOXP3, CSK, CLVS1, SORBS1, H3C7, DMD, SHLD1, NR4A3, TBC1D10C, AGPAT3, DLL1, LDLRAP1, EP300, TRMT10B, SELENON, BACC1, HAND1, SNRPC, AR, MTOR, P2RY6, PIK3CD, PNPLA4, GPIHBP1, FAM9C, MRPL48, PPP1R3G, OR10J5, HUS1B, FGF10, RAPGEF3, ATOH8, CSNK1E, AQP4, ING3, FOXK2, PDE4D, TRAF2, DEFA4, ATG14, CCDC80, IPO5, NCOA3, MORC3, KCNRG, HPCA, AQP10, NCOR2, ARFRP1, CGAS, MCM4, PWWP2A, PIDD1, DUSP10, CLEC4G, C11orf97, CHMP5, HES6, LDHC, CD22, AURKA, SNRPD2, SPINK13, ENOX2, INSR, UMOD, NLGN2, ALOX15B, CYP17A1, APOA2, GPD1, SLC1A2, SNRNP40, NOS3, PAX8, CDH17, PDCD10, CDK5RAP3, KAT2B, MGST1, DDX5, NPC1, IFITM1, OPA1, U2AF2, SPHK2, FGF2, UNC13D, ANG, RALBP1, RAB3A, HSPA5, VEGFA, CCNA2, EFNB1, FIGNL1, SLC1A5, FOLR1, WNT5A, ATAD1, OAS3, CENATAC, CARD14, CEBPZ, ANAPC15, TAFA4, CNP, SF3B1, ARL8A, COLEC12, B2M, HTR2B, WDR73, FCHSD1, FOSL1, HK3, STXBP3, GOLGA6C, KHDRBS1, PRDM14, APC, BIRC5, PLK3, ANKRD1, CCT7, OPRM1, KRT7, TRIB2, MBTPS2, RBKS, PTH, TNIP1, APOC2, DHX58, IFNG, TENT5D, CCR9, CLDN7, ATM, FANCC, PDPK1, NMUR2, KCNA6, ZC3H12D, MSH2, PNPLA5, TFRC, PRKACA, AVPR2, IL13, GNG10, FJX1, HSBP1L1, TGFB1, NTRK1, SUB1, PLA2G1B, PTGS2, PLA2G2C, SERPINB9, SKIC2, EIF4A3, OPRD1, CDKN1C, LIN7A, NEU4, MED1, DRD1, RBMY1E, CBY1, MSGN1, CHD5, ATXN7, TMOD2, RAN, MRRF, GOSR1, KRT8, NDUFS4, LAMTOR3, RELA, ANKRD54, MAP4, EMX1, NOCT, SYK, HSPD1, SYT1, IL17F, AVP, POTEJ, NFKBID, CTSD, PPARGC1A, NGEF, LGALS9, ZNF592, PARP9, PLN, EME2, SYNGR3, FRG1, NRARP, TMSB4Y, BLOC1S6, KLRC1, PTPN22, SYCP1, SLC1A3, MFSD2A, MSTN, KRT20, CDC14C, EIF4H, ASB4, COMT, ATOH7, SETD2, GJC2, BAD, PTEN, CTIF, ATP6V1G1, STRA6, COQ3, ARHGAP6, SLC2A3, SLC8A2, BTG4, FSTL4, PPP2CA, HAUS2, DYRK3, MAPKAPK5, UVRAG, ENO1, TMEM59L, KCNQ1, CCT4, NFE2L2, SYT4, WNT11, CHRNB2, SAR1B, CAV1, KCNMB3, ENPP2, RDH10, ELOC, PHOSPHO1, FUZ, IMPDH1, SYCP2, USP17L1, MYH1, XRCC6, AP5M1, CXCL12, HLA-DRB1, BMP2K, BOD1, WRAP73, NOP53, DAZAP2, KANSL3, STAG3, MAP3K5, JAK3, TAFA3, PCSK5, BCL7A, DNAJC15, SPRED2, OR5L2, FCGR2B, FKBP1A, ITSN2, CDH1, RAG1, CCR1, PSMD10, HSPBP1, ANPEP, SLC44A2, ROMO1, CFAP68, GRIN2C, P2RX1, SHH, SYT3, CAVIN1, CAPG, RUNX3, KIR2DL4, DEFB126, ACSM1, ELK1, ARHGAP4, GRN, ATP13A3, EXOC3, GGA2, SULT1A4, MAP7D3, DPEP1, FASLG, CPEB1, HOXD3, CHGA, NUCB1, GSG1L, SYT11, GDF3, SLC6A4, WDR12, NCKAP1L, ARID2, RPS6KB1, GP1BA, EVC, SUCLG2, CD46, CTTNBP2NL, GRIA1, GAP43, H2BC9, MBOAT1, MAP3K11, NPPC, RGS2, LOC100533997, RYR2, NFKBIE, FAM3D, CHMP4B, TRAF6, PPP4R4, CAMKK1, PRC1, BAX, WASL, MAP2K3, NGFR, PDK2, NDUFS6, CSF3, KLF5, LSM6, ALK, P2RX7, PIK3R1, DUSP22, MANBA, WDR46, DNAJA1, CLASP1, CLN6, EPHB1, GABRA2, LTA, PRDM12, DUSP9, GIPC1, CORO1A, ANKIB1, ANKLE2, SLC25A46, NEUROD1, HSD17B1, PTPRZ1, GABRG2, SNAPIN, NLGN3, FLII, DSG2, FCAR, TAOK2, DNAJC5, BORA, GATC, HYAL2, NR0B1, ZMYND8, LAPTM5, HUS1, MT-ND5, DLG4, VAMP3, CA4, SPATA7, LATS2, HOXD10, ATAD3B, NOD1, FCN3, MFRP, PLA2G3, CX3CL1, IMMP1L, TNFSF18, BRCC3, CTBP2, EXOC5, CLCN2, SIRT1, MESP1, TRNT1, HDGFL2, ZNF423, MED21, MSL3, SYNJ2BP, GEN1, ATP6V0E2, BCL10, TCHH, PAK4, HES1, CDC5L, PPP3CB, MT-CYB, KAT5, ROS1, HSPA1L, C2CD3, HMGB1, CDK13, NOS1AP, KCNJ11, IMMP2L, ATP5MF, SYT5, BATF, XKR6, DCAKD, CD47, MAPK14, DNAJC3, ALDH3B1, ICMT, FLNA, COBLL1, SLC19A1, ATP8B3, NAA35, BLNK, TCIRG1, IRAK1, ASPDH, CTNNAL1, TMEM109, PFDN1, NR2E1, OXSR1, ZNF488, PPP1R9B, NHERF1, AGO1, MAPK1, NUDT17, IGF1, AKT1, XKR8, ZFR, PPFIA2, NUDT21, DOCK6, ARL3, SARM1, FMN1, MINDY3, ITGB3, TTC21B, FNBP1L, CCR5, SDHB, F2RL1, ARHGEF1, AK1, CLEC7A, SLC1A4, SLC1A7, PTCH1, APOA4, SPTBN4, TTN, MARK3, SHF, ATG2B, BLM, GABRP, GRIN3B, EREG, GPER1, ECM2, AOC3, SCIN, UCKL1, RHOT1, INSC, FETUB, HRH1, ATP1A3, IL23R, FAAH2, XG, CLSPN, CHP1, KLHL40, CTSS, NMT1, ANK1, CEACAM1, MFSD12, CHRDL2, HTR3C, CRHBP, RPL26, YJEFN3, CYFIP1, IL6R, HOXA11, METTL13, FDFT1, EML6, CFTR, TMPRSS6, IL18R1, NFKB1, CFLAR, EHMT2, CLIC2, STX3, IL2RG, GHR, ERCC3, LYN, LRRC8D, PDPN, BRIP1, IFNA2, DAB1, CRYAB, LDLR, EXOSC8, IRAK4, SUMO3, KLRC2, IVNS1ABP, APOBEC3A, WT1, CHRNB4, FCER1G, GATA4, CLEC5A, SLC17A7, HARS2, PLIN5, BCL9L, DAXX, KANK2, ATP5PB, SCN2A, HMGCLL1, BAG4, ATP5IF1, ACP3, CYTL1, PRKD2, GSK3A, NKX2-5, CAMK2B, PXDN, CENPV, ZEB1, PDCD4, CASR, JSRP1, PRIM2, UNC93B1, BRPF3, RB1CC1, FGF5, TRIM27, IL6ST, RBM15, CYP2W1, USF1, REEP2, EMP2, TICAM2, FADD, CAV3, TFAP2A, PTGER4, MID1IP1, PRKCD, WAC, CHST3, MAPK8, CRP, GPR55, CXCL10, APBB3, NIT2, ERCC5, CLN3, AMACR, CHRNA10, NAPEPLD, NCOR1, MAP2K7, HHEX, RPL37, NIN, SEMA5B, TOM1L1, AGXT, LAG3, ITGB2, CORO2B, CMKLR2, NADK, ORAI1, PRNP, MTA2, PIGBOS1, STK4, SPCS1, ARID4B, APH1A, IRS1, STING1, EXOC1, VAMP1, CNGB1, NR1I2, NUCLEOLIN, HMOX1, KANK1, VPS33B, MKRN3, NCBP3, BOLA2B, YWHAG, SCFD1, GGA1, ARHGAP25, MRPL57, HOXB4, NKD2, SLC7A1, IFNAR1, ULBP1, PLA2G6, PYCARD, ADRB2, DHX37, AQP11, SNTA1, DSCC1, BRCA1, FGF4, HLA-E, VKORC1, SLC38A9, CHD6, CCNF, CAMK2G, SLC6A1, COL24A1, BMP6, PPP1R3B, FUT9, CRB2, GIGYF2, HOMER1, TP53, KCNJ16, PAX9, OTOP2, EYA3, TBX18, PPP1R2C, DAG1, CYP27C1, UGCG, SREBF2, MYH9, APBA2, SETD6, EXOSC2, HGF, SORBS2, CACNB2, NEUROD2, SRD5A2, APOC4, EHD3, ZFPM2, CFAP44, DEDD2, PRCD, VNN1, AP4M1, OSTN, ARRDC3, NDEL1, BAG3, GGTA1, GLUL, CEP19, CLDN16, PXN, BTN1A1, CNOT9, RANBP1, SHANK2, PRICKLE1, PSAPL1, CDH8, RIMKLB, HSF1, FABP1, ALOX5, IDO1, LEPROT, PLPP3, STAT5A, NPRL3, CCDC40, NTN1, CHAF1A, SLC22A6, LMOD1, TPM3, FKBP4, CLSTN3, PPHLN1, CASP8, TRPC5, KDR, HSPA1A, NFRKB, NF1, PRDX5, BTN3A2, OR12D2, EPHB2, CLGN, FFAR3, EFCAB9, DLG1, SCN9A, CHL1, PTRHD1, CHD7, ROBO1, BRAF, EIF4G1, POMC, SCTR, SLC22A16, KLF2, SFRP1, SGTA, NHLH2, SLC6A17, CENPA, LRRC43, CFAP61, CYP4V2, PLSCR1, ERLIN1, GNB2, CD36, TUBB, HEY1, HAUS6, PLEKHO1, LIPC, BBOX1, STAR, NGF, RAP1GDS1, SLC35B4, CLTRN, ANTXR1, COL16A1, MMP14, OPALIN, IPMK, HK2, SYT13, MRPL47, FGG, PARP2, DCTN1, CBARP, AP2A2, DBI, PRKX, YWHAH, UCP2, ZBTB7B, FABP3, VEGFB, ARF6, CD83, AFG3L2, PKD1, NPAS2, BIN1, ATP5F1C, CPNE5, TMEM67, CHMP3, BBX, RTP3, SAV1, SAGE1, APOO, MGARP, ENSA, MEFV, AKR1C2, KRAS, VPS13A, WNT3A, C14orf39, CCL4, PCYT1B, PRKCI, CAPN10, CRABP2, TAMALIN, PHF12, EIF4E, KCNE3, DNAJC13, PDHA2, SEMA4D, MCU, PLK2, MCCC1, JAM3, GLIPR1L1, STARD4, ATP6V0A4, CDK20, FSCN3, FURIN, MMP15, AZIN2, RARRES2, KDM1A, SLC39A12, CDC42, STXBP5, H4C6, CDC73, RMDN3, CR1, LIMK1, PIGU, LEO1, ZC3H13, LDB3, HEXIM2, HSPA8, MDFI, KAT2A, OGN, CXCL1, BSN, PLA2G5, CD1D, SEPTIN6, NDUFA6, BNIP3, SLC66A1, HTR2A, HRAS, STK38L, G6PD, ARHGAP35, TULP1, TBX2, SLC34A1, LONP2, HEMK2, VPS54, PCP4, SPRR1B, DCLRE1B, SERINC5, CCDC14, BYSL, POFUT2, HAX1, KCNH1, JAK2, TMEM38A, SKA1, FBLN5, TMBIM6, ARHGEF25, PCK1, PRDM1, NDST3, PARVA, SEMA6A, SCAMP1, MLLT6, HDAC6, FRMD6, BMP4, GABRR3, FBXL12, KCNJ8, CYP7B1, FKBP1B, CIDEA, GLRA1, CHMP6, CAT, CD80, CAMK2D, MYOZ2, KIAA1586, GPAT4, CTNNB1, SALL1, TNNC1, HDAC2, HSPB6, AKR1C1, GPR52, GPR156, KIT, BCL6, DVL1, DPAGT1, BRF2, GORASP2, OXA1L, INPP4A, CSMD1, RAB7A, OPN1MW, CRY1, CTH, PKN1, NRL, ZMPSTE24, HABP4, TARBP2, DDHD2, EDN1, TNNI3, GPAT2, MRPS27, SRF, PTGR1, TOE1, F2RL2, CD59, CLK2, GDF9, DNAJC7, PSMC5, IL4, ARHGEF15, SPN, MEIOB, SLC39A10, NPR2, PJVK, CLTB, AP1S2, MYH3, CEBPA, EZH2, SYBU, CD207, CWC15, NUDT8, DKK1, PPP1R3E, DEPTOR, PTPRK, INCENP, DMAC2L, DGKE, FLOT1, DDX11, VAMP7, SHARPIN, AUTS2, CD9, RUVBL1, SERPINA3, TNFSF13B, GCLC, RUNX2, NDUFS1, MAP3K7, BTRC, ARL2, LIMA1, CACNA1H, ATP7A, HACL1, CD19, COL9A1, PIWIL3, WDR19, TLR3, PRKAA1, INSIG1, FPGS, DOC2B, LDB2, SPINK7, KRT84, IRS2, SLAIN2, H3-5, C1QB, RPS6, SLC2A5, CHRND, PIAS4, TGDS, ARHGEF16, POLE4, SDC1, LAMP1, IGFBP6, DCN, RPL13A, FOXC2, BRAP, EPHA4, IL13RA2, HES5, MX1, BLOC1S1, ARPC3, DDB1, ACSL1, MPC2, CHMP1A, SMYD1, BBLN, B3GALT5, MUS81, INHBA, XCL2, CACNA2D4, PER2, TPM1, PADI2, LRRC8A, KCNMB2, CLCF1, NKX3-1, GLRA3, EPO, ITGB1, BORCS5, ZBTB7A, CDKN1B, RAB2A, IFTAP, ETV1, RNF6, CPA3, LCMT1, PIK3C3, ZCCHC17, APC2, ANAPC13, CSNK1A1, ERBIN, INO80, CSTF3, NALF1, GSX2, RBM4, TRAM1L1, IL21, SETD4, BRSK1, MEF2C, NUMA1, XCL1, ATG9A, INPP5K, ZIC3, RPS7, MAP1LC3B2, NAGLU, GAMT, PLBD1, NSG1, GLYATL2, DKC1, SLC26A3, C1QL1, MAP3K3, SRI, GLS, FGF7, TBCD, TCP1, CASP10, CCM2, SH3TC2, C2CD2L, CAD, HNRNPU, USP33, IL17A, KCNJ4, MAPK9, DDTL, SUFU, MCEE, CRYZL2P-SEC16B, TXNDC12, SNRPB2, CD40LG, KMT2E, NXF1, PIP4K2C, MAP2K2, ARSA, AURKB, HOXD13, VPS13D, CIDEC, GDF6, PTP4A3, TPR, CACNA1G, EEF1A1, BCL2L1, MALT1, SOCS5, EIF2AK1, BCR, TTLL1, KCNAB2, CAPN5, ALOX12, RAP2A, BCL3, TAC4, CSF1R, GIPR, APBA3, CACNB3, EGR1, SPAG5, PRKCZ, HDAC9, CHST12, FEZ1, STIL, ATP8A2, GM2A, AMDHD2, PROX1, RBPJ, DYRK1A, CRCP, KRT36, REXO2, PAWR, P2RX4, FGF8, MYC, GSK3B, INSIG2, CD200, MYD88, KCNN4, IHH, DVL3
